Paper: PMC11275578
Gene lists read by software from the paper's tables and supplementary files (Rummagene). Names were converted to human gene symbols, whatever the organism studied; row order is not kept.

Column: fphar-15-1440877.nxml-TABLE_2-Gene
Genes (7): DDIT3, EIF2AK3, ATF4, ATG5, HSPA5, ATF6, MAP1LC3A
